Paper: PMC6236202
Gene lists read by software from the paper's tables and supplementary files (Rummagene). Names were converted to human gene symbols, whatever the organism studied; row order is not kept.

Column: mmr-18-06-5669.nxml--Primer_ID
Caption: A list of primers of the selected genes for RT-qPCR is provided in Tables I–**III**  Primer sequences of mRNA used for reverse transcription-quantitative polymerase chain reactionCOL1A1ASXL1HIPK3CTGFTGFb3GAPDH
Genes (5): ASXL1, CCN2, COL1A1, GAPDH, HIPK3
